Source: Rummagene, which extracts columns of genes from supplementary tables. Genes are given as human symbols even where the study used another organism, and not in the table's order.

Genes (3): EXOSC10, EXOSC2, EXOSC9
Column: healthcare-13-01825.nxml-Table_2-Article

Paper: PMC12346793
